Paper: PMC10538380
Gene lists read by software from the paper's tables and supplementary files (Rummagene). Names were converted to human gene symbols, whatever the organism studied; row order is not kept.

Column: v319.xml-Table_1-Genename
Genes (19): TFPI2 CCN2 CBR1 A2M GPC3 NKX6-2 CPLX1 GABBR2 DLK1 AHNAK WNT2B FN1 SV2C CRABP1 ZIC1 COL1A2 FBLN5 TCEAL2 NNAT
